Source: Rummagene, which extracts columns of genes from supplementary tables. Genes are given as human symbols even where the study used another organism, and not in the table's order.

Genes (5): HAVCR2, LAG3, CTLA4, TNFSF4, CD160
Column: fgene-14-1265137.nxml--Checkpoint-releted_genes
Caption: correlation between TIMP1 expression and the expression of GPX4, HSPA5, and HSPB1 (Figure 9A; **Table 2**)  Association between TIMP1 expression and ferroptosis-related genesGPX4HSPA5HSPB1SLC7A11VDAC2

Genes (5): HSPB1, GPX4, SLC7A11, HSPA5, VDAC2
Column: fgene-14-1265137.nxml--Ferroptosis-releted_genes

Paper: PMC10570617
